Paper: PMC12869290
Gene lists read by software from the paper's tables and supplementary files (Rummagene). Names were converted to human gene symbols, whatever the organism studied; row order is not kept.

Column: mmc2.xlsx-Table_S14-Unnamed_4
Genes (57): FAM161B, PAPSS2, SP9, VSX2, HOXA13, HOXA5, HOXA2, NPC2, ENTPD5, HOXA4, FAM204A, ALDH6A1, COQ6, LIN52, GTPBP2, BMP5, DDI1, TBX15, PPP1CC, TAX1BP1, MRPS18A, OMG, ACSL3, KCNK2, SP3, JAZF1, RAB11FIP2, SPAG17, KIAA0513, HMGCLL1, EVX1, VEGFA, RSPH9, SYNDIG1L, HOXA3, SKAP2, MAD2L1BP, ZDHHC7, MSRB3, MARCO, BBOF1, ABCD4, HOXA6, HOXA1, BMP2, CCDC91, HOXA10, SVIL, ATAD1, PLA2G4A, CIBAR2, EN1, LTBP2, PDGFD, EVI2B, KLLN, NF1

Column: mmc2.xlsx-Table_S17-Supplementary_Table_17_Differentially_expressed_genes_DEGs_between_thin-tailed_sheep_and_fat-tailed_sheep
Genes (1936): GJB2, SOX10, CMKLR2, TRPC4, PMM2, NFIB, ITFG1, SST, SLC41A3, CAMKK1, GAS1, CHL1, ACSF3, SLC45A1, EHHADH, ACAD8, GFRA1, TSGA10IP, SLC22A8, MPC1, CLMP, DDHD1, ZBTB2, TCEAL7, XRCC5, TAGLN3, IL17B, BTBD16, UCHL1, PPARD, HMGN2, SLC25A1, LMNTD2, P2RY13, PSMB5, ARMCX1, FBXO24, HSF2BP, ARL4D, TNFAIP6, GDF6, DHCR7, SYT1, ALDH1A3, CNR1, RAD54B, PSPH, SYN1, ADAMTSL5, SGCE, IER3, TSSK2, C1S, COL28A1, CLPTM1, PDK1, BCAM, FGF9, SYT8, POGLUT2, PRKAR2A, HAND2, DHRS13, RFPL4B, NPAS2, MT-CO2, SOAT2, HTRA3, SARDH, RCAN2, F11, TMBIM6, ALG9, PTGS2, MT-CO3, VAV3, GPR137, DBI, CCDC73, P2RX5, EPS8L3, STK40, BCKDHB, ZAR1L, MT-CO1, DBN1, GCNT1, WDR62, PDGFRL, CPT2, TSPAN7, UBR3, ATP8A1, RALGPS2, TST, UPP1, TXN, SNW1, TCHHL1, DLX4, SCD, CCDC159, PBLD, EMC10, SCARB1, CD27, RAB6B, S1PR2, IL33R, IFIT5, SDR16C5, CDCA3, CLYBL, IL2RG, TKFC, C1QTNF2, CCN1, EGFL8, ITGA9, APOD, AKAP1, HOXD11, NCAM1, COL17A1, FRZB, ZNF219, APOE, SMAD9, SLC39A14, SFRP1, COQ6, BAIAP2L1, DECR1, GPT2, SUCLA2, CCR3, SV2A, SOX6, PNPLA3, PTGES2, CABYR, NLGN4X, TMEM164, MT-ND4L, LMO2, MYRF, LIG1, IRAK1BP1, MCRIP2, SLC29A4, MYBPC2, SLC22A14, POLR3H, CIBAR2, TFDP2, ALPK2, DESI1, GLYCTK, LETM1, GARIN5A, CLDN4, LARGE1, RAB43, PGAP4, STMN3, GALNT14, CYP2D6, LVRN, CD69, RDH8, MIP, ENPEP, PRDM1, LRRC20, OGFOD3, THYN1, CHIC2, TOM1L2, TPM4, KCTD19, FOXRED1, ZNF16, CACNA2D3, TOMT, APOC2, CD8B, HHAT, SMPD3, KANK4, SERPINA1, PSTPIP2, MT-ND5, MPV17L, SLC40A1, OGN, BEX3, RORC, TNFRSF19, SLITRK5, CDC42EP2, TMEM52, SRGN, LYPD5, BNIP3, UNC5D, MID1IP1, GSTA1, DBNDD1, FOXC1, ZBTB47, FUCA1, NPTXR, TDRKH, GGT7, CCL16, PGBD2, MKLN1, QPCTL, NLGN3, STMN2, RNF125, S100A8, STRC, MAP7D2, KRT8, NUDT13, AK4, AKT3, FCSK, ACO2, IL27RA, NDUFS1, CA6, SLC25A4, ZFPM1, CHCHD10, AQP5, ACSL6, TMEM63B, MYL4, MIEF2, S100A9, NRG1, ETFDH, TFCP2L1, CCDC78, EEF2KMT, ODAD4, NQO1, PLCE1, SNX13, HMCN1, EFHB, AVPR1A, TBX15, ACTA1, BRCA2, SLC35F2, TMEM120A, MROH2B, CRYAB, FAM13A, CDKL3, TTC13, CADM4, GPRIN1, STAP1, SLC67A1, GHR, CHRM1, RGS3, MAP3K10, ZBTB10, LGALS3, GJC3, TOX, GATA6, TMEM35A, PGLYRP2, FOXC2, MAN1B1, GRID2, SLC39A6, ALDOC, SNX10, TMC8, GRIP2, LARGE2, SLC8A3, CALY, MRAS, LRCH2, FNDC1, HSD17B13, SLC25A17, TRAF5, FBXO31, GFRA3, HEXB, FBXO32, GFAP, SCTR, ARHGEF10L, GLT8D2, MT-CYB, TRERF1, SEMA3C, ANK3, RLBP1, SRRM4, STARD4, ARHGDIG, TIMP1, MYH14, HRH3, PKDREJ, PELI3, AGPAT2, SDHC, F13A1, ESPN, MEIS1, MAP2, SPRY3, NRL, IL6R, SLC4A4, PIGZ, CD40LG, HMGB3, DAB1, TRAP1, EMILIN2, MMP1, GPR174, TPST1, DTNA, ACTG2, IRF4, SLC7A2, GRM4, DNA2, ECHDC3, ISLR, PFN2, HAGHL, SLC15A2, FLVCR2, NDUFS8, GCNT4, RNF39, NCAN, SLC6A15, SRI, SDF2L1, NDUFV1, TAF7L, EIPR1, H3-3B, CLIC1, GPAM, EFHD1, WNT10A, LTF, CD248, MBOAT2, PDGFRA, CST7, PLSCR2, SLC66A1, TMEM182, SLCO3A1, VNN1, TGFBI, SLC12A3, BMPER, TNFSF8, ARHGAP33, DPH7, CD2, ENO2, METTL15, ACOT9, SDC1, SHMT1, GPSM3, LIAS, FAM171B, RBP2, PPFIA2, CD55, ZFAND4, ARHGAP9, WSCD2, H6PD, RAC2, BEND6, GADD45A, ACP6, GLB1, PRKG2, LIPI, ADIPOR2, DCDC2B, P2RY1, LARP6, TM4SF1, TCF7, PGPEP1, CAV2, NUDT11, IFT57, KIF9, ABCC9, GPC1, SMS, NID2, KLK15, GPC3, NAXE, SH2D6, MT-ND2, TRIB2, IQCB1, DNM2, TMEM59L, LURAP1L, SRD5A3, LOXL1, RETREG1, LCK, SSU72, COL4A1, PRR5L, CITED1, GPR37, IRF8, STOM, PAMR1, MEDAG, CRABP1, RAB3B, COQ9, ABCC3, AFF2, SPATA1, PFKP, DNAH14, FTL, CDC42SE1, MYO16, CCR2, CR2, NIPSNAP2, IRAK4, TPH2, ATP6AP1, WFIKKN1, MRO, HSD17B12, CAPN11, STXBP1, PTHLH, DUSP2, TRIM14, MCOLN2, TMEM37, PLEKHB1, VWA8, SPATA3, RXRA, FCER2, PNPO, DOCK3, SOX4, PRICKLE2, CERS6, CD7, DPYSL2, PALM, CRB2, SIGLEC15, EPHX1, DLAT, SPOCK1, CMTM3, ATL3, ZNF618, ERBB2, HECTD4, NOS1, CD8A, NHERF4, LNPEP, SERINC2, MID1, PDYN, DAG1, TMEM132C, APMAP, CCN2, DKKL1, BDNF, ADCYAP1, PRIMA1, NFE2, TPMT, N4BP2L1, GET4, SOD3, FMNL1, AMZ2, PLEKHM1, HHIPL2, MAP3K7CL, IL10, GPC4, TIGIT, MYH7B, ACADS, TTC21A, PDIA2, BACH2, DPP4, CTSB, TP53, SIRT4, ADGRF4, RGS6, COL14A1, FRG1, TOB1, KLHL25, ENO1, SNX8, IVD, SLC13A3, PAX2, EEFSEC, MOSPD1, SHISA2, PTN, CDC34, TINAGL1, SFXN5, APBB1IP, PPP2R5A, CLDN6, MPZ, IGSF1, B2M, FBXL4, ZDHHC8, IL23A, CDC45, SLAMF1, DPY19L1, PLA2G15, PEBP4, IDE, MT-ND3, PDGFD, PPP2R2B, FRMD7, TOB2, GANC, CARD11, SDSL, ADGRG2, FBXO47, EXD1, NFIL3, KCNE4, MASP1, TTC16, CPD, STRA8, ABCD1, PIGS, SLC25A22, ENPP6, SIRT2, SNAP29, FLYWCH1, SMAGP, ZBED3, JAG2, KRT78, MMP23B, INSL6, PLIN4, ZPBP, MSMB, TMEM134, CALB2, ANKRD1, CNTFR, FGF13, TGFBR3, SNTB1, PRDM8, GABRE, THG1L, GFUS, LAT2, BCAT2, CHN2, ADAMTS7, AGMO, CS, SLC43A2, TNIK, LRRC18, HYDIN, EPHA4, MMD, RNF14, ERICH4, PIGN, LXN, LYVE1, EPN3, ALDOA, KIF1C, KIF5A, MEI1, CKB, CCT6B, ZNF660, ARHGEF3, FBN1, POMT1, OTUD7A, TSKS, LARP1B, PF4, CHST8, MUC20, RINL, SLC11A1, GARIN4, CAMKV, JUNB, CMTM5, CD247, SLC38A12, LMNTD1, ARSD, CLDN15, ALDH4A1, NCKAP5, FAM181B, DNAI1, PRPH, ZNF654, FAM78B, IRF7, OPN3, XK, MROH1, CBR4, TRPV6, USP40, ACTN1, PABPC5, DCAKD, CMAS, TUBA8, ABCG1, AGT, BAALC, PLBD2, ZNF296, OCIAD2, SH3RF2, INTS6, ILDR1, RASAL3, PSAT1, RAB34, NEFL, SPTLC3, SLC9C1, SLC22A3, CNTNAP2, GPD1, AP2S1, EVI2B, KCTD14, NDE1, CIB4, DKK2, PTGS1, PRRT2, LTB, SLC35D3, SV2C, DNM1, CD79B, LAX1, DLG3, BTG2, QPCT, CNTN4, MTURN, GNAO1, ASGR2, TCEAL9, CD3D, TECR, HEXIM2, TNFRSF9, TMIE, CCND1, HSD17B11, CSAD, ATP1A3, TRIM63, NAXD, SORT1, SBSPON, SPATA20, P2RX6, BTN2A2, GDE1, SLC46A3, CCSER1, SLC16A3, JAML, KCTD12, PLXND1, LPAR1, ERBB3, GPX4, GPM6A, RNF123, CSRP2, RNF149, DOK1, RAB27A, PCDH7, KLHL11, BCL2L13, SPTA1, ATOX1, CD4, NDUFA6, TREM2, ALDH16A1, NDP, SLC25A20, ICMT, CD53, NACAD, CCR5, GPR171, AOX1, SLC9A8, NKG7, AHCYL1, SLC6A12, MTHFD2L, CGNL1, PEX11A, CACNA1G, OTUD1, AMDHD1, GBGT1, SMCHD1, BCR, CXCR6, GPSM2, SLC16A7, ACACA, ACE2, SPAG17, CXCR3, LUZP2, C1RL, PCED1B, RPL3L, CHODL, AGO2, SPTBN2, PGD, AK8, CCDC92, BDH1, CTIF, G3BP1, ROBO1, ATP1A2, STMN4, NIPSNAP1, ADRB2, HOPX, CENPU, SAMD12, KNG1, LDLRAD3, SRPX2, WDR93, TALDO1, DGKG, OPRK1, KCNH3, NIF3L1, UBAC1, CTSW, ACSM3, HAPLN3, PMPCA, HAS1, HSD17B4, UMODL1, TECTB, PTGIS, CTHRC1, SDHA, SLC22A17, LGR4, DYRK2, DOCK8, FABP7, XPNPEP2, SLC5A7, PHGDH, NELL1, S100A12, TXLNB, OXSM, LINGO4, INPP5D, NTN4, RILP, GPAA1, NEBL, RXRG, GCA, CHCHD2, PINK1, PARN, ETNK2, PMVK, ME1, ALDH5A1, GPC2, AXL, FABP12, FYB1, NTRK3, EEF1A2, UFD1, KCNN2, OPRD1, IFIT2, ELMO1, DUSP26, SLIT2, TMEM143, KCNQ3, TLCD5, XIRP2, KCND3, EMCN, NGFR, IGFBP5, RHBDD3, HACL1, RDH10, PPM1H, LAMB3, KLK10, ASB10, MGP, GLIPR2, SREBF1, MYL11, RASGEF1B, KASH5, MGLL, RHOBTB3, AQP2, RAB3C, CARD14, GAP43, NPTX1, SPRED1, CDHR1, F11R, LBP, DDA1, HVCN1, NEB, PEX2, ACRBP, APBA2, LIMK2, PLP1, SP140, FAR2, RAB29, PIK3CB, NUPR2, ERI2, MPC2, UGT1A9, SMOC1, P2RY8, MBOAT1, FEZ1, CPLX2, CACNG2, TSPYL5, PTPRT, TCTN2, TAC1, AMIGO1, THEMIS2, DGAT2, B4GALT4, RSAD1, CDH1, SNAP25, TEX30, NEUROG2, SORCS2, CDS1, EHF, APBA1, DENND2B, SNAP91, ZFP36L2, TRIM67, MFAP5, TEN1, GCAT, CISD1, RAB32, GJB5, ZNF365, CLDN11, CDH23, ACER1, SOX17, ALAS1, RGS7BP, UGT1A3, PAPOLB, SESN3, NFASC, ALDH1L2, DNAJC30, CCDC69, MAB21L1, GOSR1, SCML4, FAT1, WFIKKN2, SYNPR, LDLR, ITPR3, GSPT2, PCYOX1, AQP6, RASGRP1, DDT, MUC4, CCNA1, PLIN1, PCYT2, CALM3, JAKMIP1, ADD2, FGFRL1, ADD3, THRSP, SCPEP1, ZNF683, ARL5A, PHLDA1, RET, SYT9, SESN1, CA12, CD34, DCX, BCAS4, CTCFL, HMGCLL1, IER2, PFKFB1, HNF4A, ECI2, CDCA7, XYLB, PALM2AKAP2, NME4, DNAH1, KCNAB2, PCSK6, GDF9, PLOD3, ANTXR1, GEM, CRAT, PEX7, PDHX, TMEM229B, FABP3, EXTL3, PCK2, DOCK2, BIN2, N4BP3, PI16, PDK4, SCG3, PIP5K1B, CRYBG2, NDUFA7, STK3, ZCCHC12, MMP9, NXPE3, DIRAS3, TNFRSF13C, AHI1, ARC, TMTC2, RIMBP3B, CCDC57, TGIF1, MINAR2, MT-ND4, PLEK, GRK5, GLB1L3, ECPAS, CDH19, GK, CXCR1, SLC7A14, TRAPPC12, LKAAEAR1, SLC20A2, FAM169A, PDLIM1, BPNT2, CCIN, LONRF2, NOXO1, ZDHHC24, NUPR1, CX3CR1, BOLA3, LAMC2, PTX3, TF, THUMPD3, IL7R, RAP1GAP2, OGDHL, IVL, SCN9A, STAMBPL1, PKD2L1, LRIG1, SLC23A3, CDC6, GDF3, PPM1K, TTN, MT-ATP8, SLC7A4, AFF3, IQCF3, FIBIN, MRPS25, SACK1H, MT-ND1, THEM4, ABCB5, MEST, PDK2, CLECL1, CDR2, POMC, BEST3, PLEKHA2, PDXK, CBLN2, MYZAP, ABHD5, GTSE1, PLAC9, AHSP, EBP, PLCB1, IDH3G, TMEM98, ATG9B, HS3ST2, SACK1D, MIPOL1, APCDD1, EMC1, MGST3, LGALS3BP, ANKRD35, TAFA2, SACK1A, HHIP, LNP1, S1PR3, PLEKHM2, AIFM1, FADS1, NRIP3, SCG5, KIF5B, AP1S2, EFCAB9, RAB39B, PVALB, NINJ1, ESYT3, HSPB3, P2RX3, CD244, MMUT, DNAAF3, DKK3, SSC4D, ECHS1, UEVLD, AXIN2, LONP1, PPIP5K1, GRAMD1C, DRAXIN, CCNI2, BSG, IL2RB, TRPC7, LDAF1, SHPK, ADAP1, C1QTNF7, SLC2A1, ZCCHC3, SPAG5, PIANP, TEKT2, CNN2, ADORA1, MAN2A2, SYT11, CALR3, SLC52A3, NPHS2, LRP3, CIMIP2A, VEGFA, MYLK3, ACSL1, CRLS1, PPARGC1A, ARHGAP10, BCO1, FLRT3, CABP2, ATP10A, AADACL2, FAM53B, ATM, MRPL40, ATP6V1G2, MDH2, PADI3, L3MBTL1, PSMB9, TESC, CSF3R, HINT2, MXRA7, SPATA9, AIF1L, ITGBL1, FBXO40, LPAR3, CRABP2, PDE8A, ELOVL5, INF2, GSS, IDH3B, LAMB1, ATG7, ALYREF, LRRC8C, EFS, GPX2, CAPRIN2, RECK, LRRC71, P3H2, LURAP1, SPTB, STK32A, CCDC3, JDP2, KLHDC8A, RTN1, AGAP2, ABTB1, NIT1, HESX1, MCEMP1, LRRC49, SEMA4D, TGS1, TMEM100, RABL6, IKZF1, TBC1D16, GOLGA7B, TRABD, CARHSP1, GRAMD4, PIEZO1, GPR173, ZNF114, TM7SF2, NEGR1, FAM186B, MVD, PYCR1, DACT2, MT3, SLC25A16, HCLS1, PM20D1, ANO8, RAB11FIP1, CACNA1D, SDHB, UBASH3B, HEBP1, HSBP1L1, CD3G, FHOD3, CREG1, HOXD10, SYNPO2L, AR, SLC48A1, AKT1S1, HSD11B1L, ZNF367, CITED2, BCL6, LCN2, SCN3B, FBLN5, AMIGO3, BMP1, UBE2L3, CALML6, GPR15, RBM47, RYR1, PTPRN, SPIB, KRT18, IFRD2, SVIL, CTBS, ABCA3, KLHL21, MRPL37, SMIM1, PLAC1, TLR4, CTSD, SLN, TMEM147, NDUFB2, CALML4, EFEMP1, OSR2, AGMAT, HNRNPA1, CERS4, SGK2, PDE4B, FAT2, L2HGDH, MMP3, HEG1, KCNG2, PPP1R3C, SH2D3A, HMOX1, CD96, CPEB2, CXCR4, LRIG3, CNRIP1, ASGR1, ATP13A2, IPO13, VASH2, CLPB, DHRS7, MT-ND6, GALR3, KIRREL3, ACVR1, SLC14A2, RGS1, PGRMC2, PGAP6, COLEC12, GGH, THNSL1, SH3YL1, LMF1, P3H3, POU6F2, ACLY, INSIG1, GRHPR, MEIS2, C5AR2, TRARG1, CDC25A, POC1A, NDUFA11, KLF12, CD200, FGL2, GCNT2, ABRACL, MTTP, MYH11, MOGAT1, DNAH12, TREX1, NSMF, IRX3, GYS2, SDS, ARHGAP45, PTPRJ, PCOLCE2, DOCK10, RABGAP1L, HERPUD2, F2R, HSD17B14, CLPP, SLC24A3, SH3BP1, ABCB6, MT-ATP6, ANKRD44, CD19, HCST, CHAD, NFKB1, NCKIPSD, CXADR, CLUH, NNAT, TCF21, SLC2A13, IRF5, AKT2, NCR1, SGCD, NOTUM, PDZD2, SLC68A1, ARHGEF37, TMEM178B, CC2D2B, SNCA, PRDX3, ARHGAP18, ALOX5AP, FAM3B, TRIM10, JAK3, PDE1B, GAS2L1, COL27A1, STK17B, FLRT2, RTL8C, FOXN2, NINJ2, MUSTN1, TTC38, TTBK1, RSPO1, KIFC3, NCF2, IL12RB2, KMO, GPR45, POLR1H, USP25, PDE6A, DAP, ACAT2, CD72, FAM167B, SLC25A13, LAPTM5, LRRC23, IFNAR2, AKAP12, DHCR24, SERHL2, METTL22, LDLRAD4, DOCK5, FAM161B, NUTM1, FSBP, RFFL, WFDC3, CYTH4, PIGG, DCBLD1, CCL26, NDUFA10, MLXIPL, ZNF775, MELTF, ADCY5, BLVRA, NODAL, DQX1, CLN6, BMP7, OLFML3, RPRM, CAMK2N1, PCLO, FOS, CAPN5, SCD5, BAG2, HOXC13, ZHX2, TNFSF11, CBS, TLCD3B, ACO1, TLR10, HPCA, ISLR2, PLIN3, IZUMO2, FASTK, IFT52, GPR158, DCLK1, AVIL, TTC24, DEPDC7, HDHD5, NACC2, GATA5, NRXN1, ELAVL4, PPARGC1B, KRAS, ADAMTS16, SLC75A1, APOBR, RPS4X, CD5, SLC3A1, SLC25A34, DUSP23, OGDH, IBA57, RRAGB, TMEM255A, WNT10B, CD3E, MFAP4, NKAIN2, LARS2, MGST1, KLHL31, CPN2, AKAP6, ACADL, HMOX2, GALNT13, STBD1, EPSTI1, ALDH1A1, NPC1, TRIM66, PRR15L, RAB27B, IKBKE, JUP, ATG4A, SIX2, DTX1, ATP12A, CDNF, SPNS3, NRG2, CCDC85C, SLC4A5, DEF6, NLRX1, RCN1, AOAH, ECSIT, CISH, ACSL5, ITGB5, PLCD4, SLC10A4, SLC25A39, G6PD, RSPH14, AHCY, RAMP2, FZD2, AMDHD2, TMEM150A, SLC7A6, DLD, SLC36A2, RASSF5, GAPT, STAT5A, CCDC146, XCL1, TJP2, COIL, NIPAL4, PHOSPHO1, KCP, MCM6, LSS, SULF2, TBC1D4, HPN, BEX5, ARHGAP25, NADK, RASSF4, IKBKG, GNLY, CHCHD5, ST6GALNAC5, EXTL1, MB21D2, TMC5, HOMER2, PSTPIP1, FANCD2, IER5, ALDH3B2, LGALS12, CREB5, IGDCC4, WEE1, SSBP2, GARNL3, KXD1, COTL1, TMEM61, NPY, FRRS1, TFPI, TGM5, ZMYND15, FAM151B, MST1, TTC36, FGR, DUSP3, LACTB, SHF, PMP2, MRPS24, ELOVL6, MYO5B, SCG2, BMAL2, MET, HTR1B, CD6, ATG16L2, PC, CUEDC1, KCNE3, FBP2, EGF, MPP3, SGPP2, MYO18B, KIAA2012, NT5DC1, TTLL1, ASB2, GCHFR, EPHA1, GLO1, ADCY6, PMP22, DYNC1H1, DCDC1, PPT1, SKIC2, MDGA2, ACSS2, PAK1, MOXD1, SRCIN1, NDUFAF1, RGN, SYP, WAS, SIRPA, LRATD1, GPR84, ACP3, SLC2A10, PAPSS2, PTEN, SOCS2, PEX14, ADRB3, LRR1, ADAMTS3, STKLD1, SOD2, WNT2B, SLC6A6, SELENBP1, CHRNA3, BATF, PHYH, PTDSS2, THNSL2, BMP3, FASN, GNS, DBT, PACSIN1, CDKN1A, ACVR1C, ANKEF1, FSTL3, SLC9A7, CCDC83, ZNF333, SERPINE1, GUK1, SPATA18, MOCOS, IL13RA2, MYO18A, CCDC40, IL18RAP, THBD, TSPAN2, STAG3, WNT2, MS4A13, MGST2, UPK3B, VWA5B2, ATP9A, DNHD1, STPG1, YBX2, DPT, TLR7, FSTL1, NUP210, THAP4, PEDS1, PSMB8, FXYD7, MSMO1, ADAM23, VKORC1, ZNF511, UST, MBNL1, SAR1B, BLVRB, NAGLU, IDH1, PKIB, IQCK, GAPDHS, AACS, S100A5, MRPL28, GUCY2C, ALCAM, ZKSCAN4, FRRS1L, PPCS, LRRC7, POLK, SCHIP1, RNF128, SLC44A3, KCTD13, MBNL3, IKZF3, PMM1, SVOP, ACOT6, BMP2K, NTNG1, ADGRG6, ENPP5, PLEKHA6, HMGB2, NCF1, PPIF, HHATL, CLDN3, CPXM2, MTAP, COL24A1, MTFP1, ACAD9, TSPAN17, ZNF831, ADAM11, EGLN3, ADTRP, PLAC8, B4GALNT4, PRRG3, PTPRD, DIXDC1, PLAT, PRKD1, MMP15, TCEAL1, DOLK, AMFR, TPM2, MAP3K15, OMG, SRSF7, CYRIA, SH2D1A, CLVS2, ALDH3A2, WFS1, THY1, OCA2, SPSB4, CHPT1, MYBPHL, SYCP2, LSM4, CD28, WDR87, PPP1R3B, FAH, FNDC5, HAGH, BRI3BP, DACT1, ABHD1, MSL2, TNF, GPI, EPB41L3, BHLHE41, EPHB6, VPREB3, FHL1, HLCS, ABCB8, NAPA, PIWIL1, GFPT2, GAA, NAALAD2, LRP4, EMP3, PLAGL1, UNC5A, ITK, PXDN, ATP2B1, OAZ3, BEX2, PNRC1, CHRNB4, DRC7, PRKD2, KLF2, MYO1F, SLC35G6, RAB3IP, CASZ1, DMRTB1, HCN3, ANKRD6, FBXO36, ASPH, DOK4, CAMK1D, CFL2, NGB, JOSD2, TKT, TDRD9, STAC2, SLC25A36, ACCS, BMP2, NHERF1, DYDC1, CCL25, IQCN, RBP1, ARHGDIB, DLEC1, SLC8B1, SUSD4, TPM3, CRHR2, CD22, SPRY1, PGM1, HAS2, LY86, HHIPL1, OTULINL, SMO, GIMAP1, HRH1, STYXL1, DTWD2, ATP8B3, AXDND1, EGR1, FASLG, TXNDC16, TUBB4A, GRTP1, ACBD5, PTGER3, NAP1L5, KIAA0408, FDFT1, IDS, NAPB, UROS, WIPF1, PTPRCAP, FBXW7, HSPB8, ARL5C, HOMER3, DPYSL3, COPG1, UBASH3A, ABHD3, ADAM12, TMEM154, GRB7, LMX1A, NT5M, TSPAN5, CD44, DLK1, DSG2, EIF1B, HACD2, LRG1, ARMCX2, SPON1, BBS7, CH25H, NALCN, FCGR3A, AIF1, LTBP1, KLHL6, KCNC3, PLEKHA8, RILPL2, CDC25B, CIDEA, YDJC, PLA2R1, KCNK3, ADHFE1, DPF3, TMEM117, RGS4, MARVELD2, ANKRD29, FUNDC2, MLEC, DDR1, TMSB15B, GATB, KY, AGTRAP, CD74, FOXP2, KCNN1, ABHD11, RNF166, ARHGEF19, MLYCD, ALDH6A1, SNCB, MPV17L2, ZNF239, HMBS

Column: mmc2.xlsx-Table_S18-Supplementary_Table_S18_Overlapping_genes_among_the_candidate_genes_based_on_whole_genome_sequencing_GWAS_and_RNA-seq_analysis
Genes (9): VEGFA, ALDH6A1, PDGFD, EVI2B, HMGCLL1, SVIL, BMP2, OMG, PAPSS2

Column: mmc2.xlsx-Table_S19-Unnamed_11
Genes (249): ALX4, RPP25, TSEN34, PLEKHG1, TPCN1, CRYL1, IL12RB2, KCP, HERC3, NSD3, ATP8A1, DDX10, MPDU1, TMEM95, NECTIN4, MYL3, RNASE2, TGM3, ABCD4, ATP8B4, SPEF2, ZDHHC5, UBXN2B, NDUFB7, KCTD1, THEMIS2, SPRYD7, KIF9, GPC5, CXCL12, B3GNT8, SLAMF1, ZMYM2, VPS13B, CCDC91, ADAMTSL1, POLK, TMEM102, UTP4, PPCDC, RPTN, TBXT, KCNK2, NOSIP, MSRB3, JMJD1C, PTPRQ, GJB2, PHF21A, CDH1, ARHGEF4, TNS3, TSPAN19, SLX9, PPM1K, KSR1, SEMA3D, LGALS3, CD244, KLF10, VTN, GLIS1, SYNDIG1L, TMEM185B, SEBOX, DAO, TSHR, FERMT1, FAM171B, ANTXR2, RNF224, IGSF10, HILPDA, OS9, CTIF, WNT10B, SFT2D1, DMRT2, SNTB2, TNFSF13, DNAJB1, IFT88, PTGR1, IRS1, TNFAIP3, LENG1, COL24A1, CAMKK2, STON2, TMC2, NCOA3, CCRL2, LIMD1, HOXA11, RNF43, CENPF, EGFLAM, TAP2, PSMB8, MASP1, ALDH1A2, NF1, EXT2, B4GALT3, ROCK1, ZFHX4, RNASE6, SLC27A2, TMEM184A, LRRIQ1, DMAC2, ACOXL, SLC6A17, PDGFD, VMA12, CTNND1, DLGAP5, ECPAS, LEMD3, TMC4, OMG, DDI1, FBXW7, NCAPD3, ZMYND8, DYNC1I2, PKN1, EVI2B, CHTF8, SLC22A13, INSR, STK32C, COG5, KDM4B, TNFAIP1, PRKAB1, PEX2, CD82, KCNRG, ARHGEF11, TAP1, GRID2, SERPINB7, AFAP1L1, PIBF1, SLC25A12, TMEM154, SLC26A4, RSPO1, PDE9A, MICAL3, SLC15A4, CCDC136, SLC34A3, SLC18A1, SACM1L, ELP5, IBSP, CALCOCO2, EVI2A, FKBP11, VPS4A, NAP1L5, NCKAP5, VPS26B, KLRF1, CEP128, ZFYVE28, METTL1, HMGCLL1, CEACAM16, CCR5, UBL4B, PID1, LTF, LMX1A, DNER, BCAS1, CSMD3, HOXC12, KDM2B, ARHGEF28, BMP2, DHODH, SLC8B1, ANKDD1B, EXOSC5, SLC16A5, EPS15, ADAMTS4, XPO4, RALB, KLHDC9, EPS15L1, MXD4, PADI3, RTN3, C6, ITGB2, ZNF217, HIBADH, PPOX, CDH3, SCRN3, EEF1AKMT1, MARCO, FAM76A, MEPE, SSH1, AP2S1, SMG6, TMEM232, FMN1, HERC6, RCE1, LGALS12, TTLL6, ASCC3, TTC6, RARB, VRTN, MTUS2, LYPLAL1, HERC5, TANGO6, SVIL, ZNF483, ALDH16A1, DUS4L, CEACAM20, SERPINB11, TAX1BP1, GPR155, CNOT3, SERBP1, CD68, PAPSS2, ALDH6A1, HOXB13, ADGRB3, MYH10, ZNF831, BEND7, ZNF644, HOXC13, RNASE11, FXR2, PRRG2, CFAP99
